Gene lists read by software from the paper's tables and supplementary files (Rummagene). Names were converted to human gene symbols, whatever the organism studied; row order is not kept.

Genes (6): HLA-B, MET, MUC1, CXCR4, KLK6, CD9
Column: pcbi.1012710.s018.pdf-14-Molecule

Paper: PMC11709273
